Source: Rummagene, which extracts columns of genes from supplementary tables. Genes are given as human symbols even where the study used another organism, and not in the table's order.

Genes (17): FOXA2, HAND1, TBX6, PDX1, OTX1, RBFOX3, SOX2, ACTA2, NKX2-5, SOX17, LEFTY1, TBXT, NANOG, MAP2, AFP, POU5F1, TUBB3
Column: DataSheet1.PDF-3-Target

Paper: PMC11094211
